Paper: PMC12808552
Source: Rummagene, which extracts columns of genes from supplementary tables. Genes are given as human symbols even where the study used another organism, and not in the table's order.

Column: ioaf191.nxml-Table_4-Prioritized_placental_schizophrenic_genes_found_in_FGR_pregnancies
Genes (7): RPS10, VPS33B, EIF5, IQGAP1, RCCD1, ATP5MK, FURIN

Column: ioaf191.nxml-Table_4-Unnamed_1
Genes (6): GID4, MSI2, ARHGAP1, FES, ARPC3, CLK1

Column: ioaf191.nxml-Table_4-Unnamed_2
Genes (6): SNX3, TRIM8, WBP1L, PAPPA2, NT5C2, PHF5A

Column: supplemental_table_2_ioaf191.docx-0-Gene
Genes (7): IQGAP1, ATP5MK, EIF5, FURIN, PGK1, VPS33B, RCCD1
